Paper: PMC11009779
Gene lists read by software from the paper's tables and supplementary files (Rummagene). Names were converted to human gene symbols, whatever the organism studied; row order is not kept.

Column: 408_2024_Article_679.nxml-Table_2-Target
Genes (14): POLR2A TLR4 CXCL8 FITM1 ACE2 FITM2 IL1A TMPRSS2 CDH1 TNF VEGFA TLR2 PECAM1 HMOX1

Column: 408_2024_679_MOESM1_ESM.pdf-5-Gene_Symbol
Genes (37): THY1 IL33 IL1R2 PLCB2 XAF1 TRIML2 TRPV2 CXCL5 MRGPRX3 MX2 HEPHL1 DMGDH PLAT TRMT9B ADGRL3 TNFSF11 CHST2 MYO16 PPM1E ANGPTL4 MMP1 SLC47A2 RNF150 PLK1 STC1 APLN ASB2 ESM1 HAS2 CSF2 PPARGC1A CILP AGR2 TLR4 PIF1 KIF20A CSF3

Column: 408_2024_679_MOESM1_ESM.pdf-6-EGFL6
Genes (10): CLGN RBM20 SACK1D MMP10 PPBP SNTB1 IL7R BBOX1 SEMA6A PSRC1
